Gene lists read by software from the paper's tables and supplementary files (Rummagene). Names were converted to human gene symbols, whatever the organism studied; row order is not kept.

Genes (16): RIOX1, MITF, FYB2, P2RY11, C3, TRIP6, PPAN-P2RY11, OCA2, MYH6, SIX6, CFI, NR2E3, SERINC4, MYOC, TERB2, RP1L1
Column: ADVS-9999-e76582-s001.xlsx-S3_rare-Unnamed_1; ADVS-9999-e76582-s001.xlsx-S5_Conditional-Unnamed_1; ADVS-9999-e76582-s001.xlsx-S9_rare_pleiotropy-Unnamed_1; ADVS-9999-e76582-s001.xlsx-S16_clin-Supplementary_Table_16_ClinVar_and_OMIM_annotations_of_rare-variant_genes_associated_with_retinal_phenotypes; ADVS-9999-e76582-s001.xlsx-S18_gene_cox-Unnamed_1; and 5 more

Genes (15): C3, MYOC, CFI, MYH6, SIX6, FYB2, OCA2, P2RY11, TRIP6, NR2E3, MITF, RP1L1, RIOX1, SERINC4, PPAN-P2RY11
Column: ADVS-9999-e76582-s001.xlsx-S4_LOVO-Unnamed_1; ADVS-13-e76582-s002.xlsx-S4_LOVO-Unnamed_1

Genes (122): SUN1, ACP1, CFHR2, SENP1, GSAP, CCDC137, ABHD2, SLC25A10, STON1, KRABD3, PLEKHM1, MAT2A, MYO7A, IMPG2, SAG, EFCAB12, PBLD, RTL10, PHRF1, SLC39A12, COQ6, BTBD16, AIPL1, MBD4, DUOX1, VEPH1, ASPM, DCDC1, TMCC2, TAF11, GDPD4, ATP4B, PXK, RPGRIP1, AMPD2, PRPH2, CTSC, MCL1, TNKS, GNGT2, CDC42BPA, RAX2, OCA2, SPDYE3, ARHGEF12, TULP1, PHIP, PRSS35, CAV2, EIF3E, RP1L1, CEP104, WDR72, RAX, RIPOR1, TLCD5, LTBP2, SLC11A2, MEF2C, TJP2, UBR2, POLR2F, PRDM1, RLBP1, PRMT5, RDH5, OSM, ZCWPW1, LRCH4, TRIM77, TMCO1, BCL2L11, CDHR1, RCBTB1, HTRA1, CD63, COL4A4, SLC6A20, PRSS55, RD3L, RGR, PMEL, DGKA, CTSH, LRIT2, STK39, YLPM1, CFH, C3, LMNB1, RAET1E, NTN4, PLCE1, WSB2, MIDEAS, SKIC2, APOE, MRPS27, DYRK1B, RBP3, RREB1, GPR157, TBC1D10A, LMAN1, SOX7, KLHL29, TSPAN10, GINS2, DYNC1I2, GNB3, ABCD4, SYNJ1, PAPLN, GCAT, ITGA7, FOXO3, UBR5, ZMAT5, PIK3C2A, GLCCI1, FLT1, JAG1
Column: ADVS-9999-e76582-s001.xlsx-S8_lead_SNP-Unnamed_8; ADVS-13-e76582-s002.xlsx-S8_lead_SNP-Unnamed_8

Genes (13): C3, TERB2, TRIP6, MYH6, RIOX1, FYB2, CFI, RP1L1, NR2E3, OCA2, SERINC4, MYOC, SIX6
Column: ADVS-9999-e76582-s001.xlsx-S13_Alphamissence-Unnamed_1; ADVS-13-e76582-s002.xlsx-S13_Alphamissence-Unnamed_1

Genes (6): TRIP6, MYOC, MITF, P2RY11, C3, CFI
Column: ADVS-9999-e76582-s001.xlsx-S15_SMR-Unnamed_1; ADVS-13-e76582-s002.xlsx-S15_SMR-Unnamed_1

Genes (10): CFI, TERB2, C3, FYB2, OCA2, MYOC, SIX6, MYH6, MITF, TRIP6
Column: ADVS-9999-e76582-s001.xlsx-S19_Phewas-Supplementary_Table_19_Phenome-wide_association_studies_PheWAS_of_rare-variant_genes_associated_with_retinal_phenotypes; ADVS-13-e76582-s002.xlsx-S19_Phewas-Supplementary_Table_19_Phenome-wide_association_studies_PheWAS_of_rare-variant_genes_associated_with_retinal_phenotypes

Paper: PMC13397823
